Paper: PMC8311973
Source: Rummagene, which extracts columns of genes from supplementary tables. Genes are given as human symbols even where the study used another organism, and not in the table's order.

Column: 12903_2021_1670_MOESM1_ESM.docx-4-Table_S5_Association_Results_for_The_Previously_Identified_Variants_Near_Dental_Caries_Genes_in_Prim_dft_analysis; 12903_2021_1670_MOESM1_ESM.docx-5-Table_S6_Association_Results_for_The_Previously_Identified_Variants_Near_Dental_Caries_Genes_in_Perm_DFT_analysis
Caption: settings implemented in FUMA. After mapping the top SNPs from the GWAS analyses to **1**  Additional file 1. Supplementary material
Genes (9): ALLC, WNT10A, PBX3, MC4R, KRTCAP2, FOXL1, FGF10, MAMSTR, CA12
